Source: Rummagene, which extracts columns of genes from supplementary tables. Genes are given as human symbols even where the study used another organism, and not in the table's order.

Genes (20): ACAP1 BATF3 CCR5 CXCR6 EBI3 EIF4A1 FASLG IFNG IL21R IL2RB IRF1 IRF4 NFKB2 P2RX5 SLC7A5 STAT4 TBX21 TNFRSF4 TNFRSF9 TRIB1
Column: 12920_2015_Article_142.nxml--Gene
Caption: expression may not comprehensively reflect the biological response of NK cells to FcR and IL-**1**  List of most highly ranked genes based on Betweenness Centrality (BC) scoreIL21RFASLGIRF4STAT4TNFRSF4IL2RBCCR5P2RX5SLC7A5BATF3TNFRSF9TBX21IFNGIRF1ACAP1CXCR6TRIB1EBI3NFKB2EIF4A1

Genes (381): ABCE1 ABHD17A ABLIM1 ACAP1 ADA2 ADCY7 ADCY9 ADGRG1 ADO ADRB2 AGK AGPAT4 AGTPBP1 AHNAK AHR AIMP2 AK1 AKTIP ALDH5A1 AMIGO2 ANKZF1 ANP32E AOAH ARF4 ARL4C ASAH1 ASF1A ASNS ATM ATP8A1 ATP8B4 AUTS2 B4GALT5 BACH2 BATF BATF3 BCL11B BCL2A1 BCL2L1 BCL2L11 BHLHE40 BIRC3 BNIP3L BTG3 BYSL BZW2 C11orf21 C1QBP C1orf21 CADM1 CALHM2 CAPRIN2 CAST CCDC69 CCDC86 CCDC88C CCL1 CCND2 CCNG2 CCT2 CD160 CD226 CD244 CD300A CD38 CD55 CD72 CD82 CD83 CEACAM1 CEBPD CERK CFLAR CHST12 CHST2 CHSY1 CIDEB CITED2 CKS2 CLC CLIC3 COA1 COLGALT2 COLQ CPT1A CRELD2 CRTAM CSF2 CST6 CTDSP2 CTPS1 CUL4B CX3CR1 CXCL10 CXCL11 CXCL9 CXCR2 CXCR4 CYCS CYP51A1 CYRIA CYTH1 CYTH4 DAB2 DCK DDO DDX21 DENND4A DENND5A DGLUCY DPEP2 DPYSL2 DPYSL3 DUSP2 DUSP5 EBI3 EBNA1BP2 ECE1 EGR1 EGR2 EGR3 EIF1AX EIF4A1 EIF5A ENO1 EVL F2R FAM111A FAM117A FAM8A1 FAS FASLG FBXO3 FCGR3B FES FGR FLI1 FRAT1 FRAT2 FRMD4B FSCN1 GADD45A GADD45B GALNT3 GART GATA3 GIMAP6 GLIPR1 GLYR1 GMCL1 GNG4 GNL3 GPR18 GRK5 GTPBP4 GTPBP8 GZMB GZMH HK2 HMGCS1 HSP90AB1 HSPA5 HSPB1 HSPD1 HSPE1 IARS1 ICAM1 IDH3A IER3 IFNG IL10RA IL11RA IL12RB2 IL15RA IL1A IL21R IL2RA IL3 IL4R IL6 IL6ST IMP4 INPP5D IRAG2 IRF4 IRF8 ITGA4 ITGA6 ITGAL ITM2A KAT2B KCNAB2 KDM6B KLF2 KLRF1 KRABD4 LAG3 LAMP3 LANCL2 LCK LDLR LDLRAD4 LEPROTL1 LGALS3 LIPT1 MAMLD1 MANBA MDFIC MEGF9 METTL1 MGAT4A MLC1 MREG MRPL15 MRPL2 MRPL3 MRPS17 MRTO4 MTHFD2 MXD4 MXI1 MYBL1 MYC MYDGF MYO1F NAA16 NAB2 NBEAL2 NCBP2 NEMP1 NETO2 NFKB1 NFKB2 NHP2 NINJ1 NLRP1 NMT2 NOLC1 NOP14 NOP16 NPC1 NR4A1 NR4A2 NR4A3 ODC1 P2RX5 P2RY10 PAICS PARP8 PBXIP1 PCMTD2 PDGFD PFAS PHLDA1 PIK3IP1 PIM1 PITPNC1 PKM PLAC8 PLCG2 PLEKHF1 PLXND1 PMM2 PNO1 POLD2 POLR3C PPA1 PPP2R5C PPRC1 PRKACB PRNP PRSS23 PTCH1 PTGDR PTPRCAP PUM3 PUS1 PUS7 PVRIG PYCARD RABGAP1L RAN RAP1GAP2 RASSF1 RBM38 RCN1 REL RGS16 RGS2 RHOBTB3 RNASET2 RNF44 RRAS2 RRP12 RRP15 RSRP1 S100A4 S1PR1 SAR1A SASH3 SDC4 SDF2L1 SELPLG SERPINE2 SFXN3 SHMT2 SIGIRR SLC16A1 SLC39A14 SLC7A1 SLC7A5 SLC7A6 SLCO4C1 SMARCA2 SMS SNRPD1 SOCS1 SOCS2 SORL1 SPOCK2 SPTBN1 SRPRB STAT5A STK17A STK38 STX11 SULT1A1 SUN2 SYNCRIP SYNE1 TANK TARS1 TBC1D2B TBC1D5 TFRC TIAM1 TICAM1 TIMM13 TKTL1 TLE1 TMEM204 TMT1A TMX4 TNF TNFAIP8 TNFRSF4 TNFRSF9 TNFSF10 TNFSF11 TNFSF14 TOX TRAF1 TRAF3IP3 TRANK1 TRD TRIB1 TRIB2 TRIP10 TRMT1 TSC22D1 TSC22D3 TSPOAP1 TSR1 TTC38 TXK TXNIP TYMS TYROBP UCK2 VEGFA VNN2 WARS1 WDR12 WDR3 WDR43 XCL1 ZAP70 ZFP36L2 ZMYND8 ZNF395 ZNF652
Column: 12920_2015_142_MOESM1_ESM.xls-Sheet1-Unnamed_2

Genes (369): ABCE1 ABHD17A ABLIM1 ACAP1 ADA2 ADCY7 ADCY9 ADGRG1 ADRB2 AGK AGPAT4 AGTPBP1 AHNAK AHR AIMP2 AK1 AKTIP ALDH5A1 ANKZF1 ANP32E AOAH ARF4 ARL4C ASAH1 ASF1A ASNS ATM ATP8A1 AUTS2 B4GALT5 BATF BATF3 BCL11B BCL2A1 BCL2L1 BCL2L11 BHLHE40 BIRC3 BNIP3L BOLA2 BOLA2B BTG3 BYSL BZW2 C11orf21 C1QBP C1orf21 CADM1 CALHM2 CAPRIN2 CAST CCDC69 CCDC86 CCDC88C CCL1 CCND2 CCNG2 CCT2 CD160 CD226 CD244 CD300A CD38 CD55 CD72 CD83 CEACAM1 CERK CFLAR CHST12 CHSY1 CIDEB CITED2 CKS2 CLC CLIC3 COA1 COLGALT2 COLQ CPT1A CRELD2 CRTAM CSF2 CST6 CTDSP2 CTPS1 CUL4B CX3CR1 CXCL11 CXCL9 CXCR2 CXCR4 CYCS CYP51A1 CYRIA CYTH1 CYTH4 DAB2 DCK DDO DDX21 DENND4A DENND5A DGLUCY DPEP2 DPYSL2 DPYSL3 DUSP5 EBI3 EBNA1BP2 ECE1 EGR1 EGR2 EGR3 EIF1AX EIF4A1 EIF5A ENO1 EVL F2R FABP5 FAM111A FAM117A FAM8A1 FAS FASLG FBXO3 FCGR3A FCGR3B FGR FLI1 FRAT1 FRAT2 FRMD4B FSCN1 GADD45A GADD45B GALNT3 GART GATA3 GIMAP6 GLIPR1 GLYR1 GMCL1 GNG4 GNL3 GPR18 GRK5 GTPBP4 GTPBP8 GZMB GZMH HK2 HMGCS1 HSP90AB1 HSPA5 HSPD1 HSPE1 IARS1 ICAM1 IDH3A IER3 IFNG IL10RA IL11RA IL12RB2 IL15RA IL1A IL21R IL2RA IL3 IL6 IL6ST IMP4 INPP5D IRAG2 IRF4 IRF8 ITGA4 ITGA6 ITGAL ITM2A KAT2B KCNAB2 KDM6B KLF2 KLRF1 KPNA2 KRABD4 LAG3 LANCL2 LCK LDLR LDLRAD4 LEPROTL1 LGALS3 LIPT1 MAMLD1 MANBA MDFIC MEGF9 METTL1 MGAT4A MLC1 MRPL15 MRPL2 MRPL3 MRPS17 MRTO4 MTHFD2 MXD4 MXI1 MYBL1 MYC MYDGF MYO1F NAA16 NBEAL2 NCBP2 NEMP1 NETO2 NFKB1 NHP2 NINJ1 NLRP1 NME1 NME1-NME2 NME2 NMT2 NOLC1 NOP14 NOP16 NPC1 NR4A1 NR4A2 NR4A3 ODC1 P2RX5 P2RY10 PAICS PARP8 PBXIP1 PCMTD2 PDGFD PFAS PHLDA1 PIK3IP1 PIM1 PITPNC1 PKM PLAC8 PLCG2 PLEKHF1 PLXND1 PMM2 PNO1 POLD2 POLR3C PPA1 PPP2R5C PPRC1 PRKACB PRNP PRSS23 PTCH1 PTGDR PTPRCAP PUM3 PUS1 PUS7 PVRIG PYCARD RABGAP1L RAN RAP1GAP2 RASSF1 RBM38 RCN1 RGS16 RGS2 RHOBTB3 RNASET2 RNF44 RRAS2 RRP12 RRP15 RSRP1 S100A4 S1PR1 SAR1A SASH3 SDC4 SDF2L1 SELPLG SEPTIN6 SERPINE2 SFXN3 SHMT2 SIGIRR SLC16A1 SLC39A14 SLC7A1 SLC7A5 SMARCA2 SMS SNRPD1 SOCS2 SORL1 SPOCK2 SPTBN1 SRPRB STAT5A STK17A STK38 STX11 SULT1A1 SULT1A3 SULT1A4 SUN2 SYNCRIP SYNE1 TARS1 TBC1D2B TBC1D5 TFRC TIAM1 TICAM1 TIMM13 TKTL1 TLE1 TMEM204 TMT1A TMX4 TNF TNFAIP8 TNFRSF4 TNFRSF9 TNFSF10 TNFSF11 TRA TRAF1 TRAF3IP3 TRANK1 TRD TRIB1 TRIB2 TRMT1 TSC22D1 TSC22D3 TSPOAP1 TSR1 TTC38 TXK TXNIP TYROBP UCK2 VEGFA VNN2 WARS1 WDR12 WDR3 WDR43 XCL1 XCL2 ZAP70 ZFP36L2 ZMYND8 ZNF395 ZNF652
Column: 12920_2015_142_MOESM1_ESM.xls-Sheet1-Unnamed_6

Genes (393): ABCE1 ABHD17A ABLIM1 ACAP1 ADA2 ADCY7 ADCY9 ADGRG1 ADO ADRB2 AGK AGPAT4 AGTPBP1 AHNAK AHR AIMP2 AK1 AKTIP ALDH5A1 AMIGO2 ANKZF1 ANP32E AOAH ARF4 ARL4C ASAH1 ASF1A ASNS ATM ATP8A1 ATP8B4 AUTS2 B4GALT5 BACH2 BATF BATF3 BCL11B BCL2A1 BCL2L1 BCL2L11 BHLHE40 BIRC3 BNIP3L BOLA2 BOLA2B BTG3 BYSL BZW2 C11orf21 C1QBP C1orf21 CADM1 CALHM2 CAPRIN2 CAST CCDC69 CCDC86 CCDC88C CCL1 CCND2 CCNG2 CCT2 CD160 CD226 CD244 CD300A CD38 CD55 CD72 CD82 CD83 CEACAM1 CEBPD CERK CFLAR CHST12 CHST2 CHSY1 CIDEB CITED2 CKS2 CLC CLIC3 COA1 COLGALT2 COLQ CPT1A CRELD2 CRTAM CSF2 CST6 CTDSP2 CTPS1 CUL4B CX3CR1 CXCL10 CXCL11 CXCL9 CXCR2 CXCR4 CYCS CYP51A1 CYRIA CYTH1 CYTH4 DAB2 DCK DDO DDX21 DENND4A DENND5A DGLUCY DPEP2 DPYSL2 DPYSL3 DUSP2 DUSP5 EBI3 EBNA1BP2 ECE1 EGR1 EGR2 EGR3 EIF1AX EIF4A1 EIF5A ENO1 EVL F2R FABP5 FAM111A FAM117A FAM8A1 FAS FASLG FBXO3 FCGR3A FCGR3B FES FGR FLI1 FRAT1 FRAT2 FRMD4B FSCN1 GADD45A GADD45B GALNT3 GART GATA3 GIMAP6 GLIPR1 GLYR1 GMCL1 GNG4 GNL3 GPR18 GRK5 GTPBP4 GTPBP8 GZMB GZMH HK2 HMGCS1 HSP90AB1 HSPA5 HSPB1 HSPD1 HSPE1 IARS1 ICAM1 IDH3A IER3 IFNG IL10RA IL11RA IL12RB2 IL15RA IL1A IL21R IL2RA IL3 IL4R IL6 IL6ST IMP4 INPP5D IRAG2 IRF4 IRF8 ITGA4 ITGA6 ITGAL ITM2A KAT2B KCNAB2 KDM6B KLF2 KLRF1 KPNA2 KRABD4 LAG3 LAMP3 LANCL2 LCK LDLR LDLRAD4 LEPROTL1 LGALS3 LIPT1 MAMLD1 MANBA MDFIC MEGF9 METTL1 MGAT4A MLC1 MREG MRPL15 MRPL2 MRPL3 MRPS17 MRTO4 MTHFD2 MXD4 MXI1 MYBL1 MYC MYDGF MYO1F NAA16 NAB2 NBEAL2 NCBP2 NEMP1 NETO2 NFKB1 NFKB2 NHP2 NINJ1 NLRP1 NME1 NME1-NME2 NME2 NMT2 NOLC1 NOP14 NOP16 NPC1 NR4A1 NR4A2 NR4A3 ODC1 P2RX5 P2RY10 PAICS PARP8 PBXIP1 PCMTD2 PDGFD PFAS PHLDA1 PIK3IP1 PIM1 PITPNC1 PKM PLAC8 PLCG2 PLEKHF1 PLXND1 PMM2 PNO1 POLD2 POLR3C PPA1 PPP2R5C PPRC1 PRKACB PRNP PRSS23 PTCH1 PTGDR PTPRCAP PUM3 PUS1 PUS7 PVRIG PYCARD RABGAP1L RAN RAP1GAP2 RASSF1 RBM38 RCN1 REL RGS16 RGS2 RHOBTB3 RNASET2 RNF44 RRAS2 RRP12 RRP15 RSRP1 S100A4 S1PR1 SAR1A SASH3 SDC4 SDF2L1 SELPLG SERPINE2 SFXN3 SHMT2 SIGIRR SLC16A1 SLC39A14 SLC7A1 SLC7A5 SLC7A6 SLCO4C1 SMARCA2 SMS SNRPD1 SOCS1 SOCS2 SORL1 SPOCK2 SPTBN1 SRPRB STAT5A STK17A STK38 STX11 SULT1A1 SULT1A3 SULT1A4 SUN2 SYNCRIP SYNE1 TANK TARS1 TBC1D2B TBC1D5 TFRC TIAM1 TICAM1 TIMM13 TKTL1 TLE1 TMEM204 TMT1A TMX4 TNF TNFAIP8 TNFRSF4 TNFRSF9 TNFSF10 TNFSF11 TNFSF14 TOX TRA TRAF1 TRAF3IP3 TRANK1 TRD TRIB1 TRIB2 TRIP10 TRMT1 TSC22D1 TSC22D3 TSPOAP1 TSR1 TTC38 TXK TXNIP TYMS TYROBP UCK2 VEGFA VNN2 WARS1 WDR12 WDR3 WDR43 XCL1 XCL2 ZAP70 ZFP36L2 ZMYND8 ZNF395 ZNF652
Column: 12920_2015_142_MOESM1_ESM.xls-Sheet1-Unnamed_10

Paper: PMC4608307
